Source: Rummagene, which extracts columns of genes from supplementary tables. Genes are given as human symbols even where the study used another organism, and not in the table's order.

Genes (14): C9orf72 CCNF CHCHD10 FUS GRN MAPT OPTN PFN1 SOD1 TARDBP TBK1 UBQLN2 VAPB VCP
Column: fnmol-10-00119.nxml--Gene
Caption: mutations in the genes encoding TAR-DNA binding protein (TARDBP), fused in sarcoma (FUS), TANK-binding kinase-**1**  Genetics of Amyotrophic Lateral Sclerosis (ALS) and frontotemporal dementia (FTD)FTDMAPTPGRNProteins associated with both ALS and FTDC9orf72TARDBPCHCHD10FUSVCPSQSTM1/p62UBQLN2OPTNTBK1CCNFPFN1ALSSOD1VAPB

Paper: PMC5423993
